Paper: PMC4356558
Gene lists read by software from the paper's tables and supplementary files (Rummagene). Names were converted to human gene symbols, whatever the organism studied; row order is not kept.

Column: pone.0118808.s001.docx-0-Gene_ID
Caption: dataset are illustrated in Fig. 2C. The identities of the genes are listed in **S1 Table**  GRPS prediction signature.The table shows predictor genes in GRPS, identified by one-way ANOVA p-value filtering and Backward elimination. When possible, the Ensembl transcript ID was used as gene identifier. Legend: 1Validation call frequency (%) describes the occurrence of each predictor transcript among the 20 biomarker signatures obtained by cross validation.(DOCX)  Click here for additional data file
Genes (240): LRIT3, ASB4, LGSN, TBX4, OR4F6, GRM6, SMTNL2, VAPA, CIDEB, EMG1, ZFP36L2, EGFL6, EMILIN2, MUC21, PPP1R14A, GGTLC2, SUPT3H, OR10K2, OR13C2, ART4, FAM47C, OR52A5, SEC14L3, RARRES2, ETV2, TIAM2, PEBP4, ARRDC3, KLB, ACVRL1, MED19, ATP1A2, ADGRG2, HCCS, PTHLH, VAX1, SLC25A18, RASAL1, CTSG, C10orf90, C1QBP, OIT3, PRDM7, IL7R, OR1S2, CERK, CD8A, SORCS3, CCDC196, NEU2, BCL2L1, JAML, TMEM108, FLACC1, TMEM53, CFAP54, PDLIM3, TAFA1, DRC1, PLA2G10, CD48, COL5A1, OR2G3, TVP23A, ADAMTS7, SNX18, WNT11, BTC, HSD17B14, KLHL33, XKR4, CNBD2, TMEM258, CD1C, MRPL21, PER1, SLC2A1, MYO1E, MMP12, EPS8L2, DTX2, WDFY1, CD1D, EPHA6, ATXN10, CEP15, PIP5K1A, POLR2H, GM2A, NETO1, CNR2, TNFRSF19, FAM221B, PSME3, VWDE, OR5A2, FITM2, PSMB6, DCAF7, CDX1, STRAP, DCUN1D5, CDC123, GLUL, PLP1, TSGA10IP, HES1, DIABLO, PIWIL4, NR5A2, OR52E8, PSMA7, TMEM95, LACC1, RAB37, ZBTB34, BEX4, TRMT112, CHAC2, ATP10A, KCP, H1-4, EME2, MTUS1, APOO, C3orf52, MAT1A, OR5B21, OR4D10, ABI3, CCKBR, KCNJ4, DRD5, TRAM1, PCOLCE2, PRTN3, NUPR1, CFD, FUCA1, MRPL39, ZNF354C, FHIT, CFAP65, SNRPB, PNPLA4, ALDH6A1, ITGB1BP2, CAMK1D, GSTA3, HSPE1, KDELR3, CDH12, POU3F4, SERPINB1, FETUB, SPAM1, TMED1, EIF4B, IFNL1, PTGES3, NPHS1, WRAP73, MS4A6A, CHMP4C, SOX1, AZU1, IL11RA, ZNF483, FUT2, LAIR1, ISX, PLS3, VMA12, ZMAT5, DEFB127, ANXA6, FHIP1B, IL17RB, PROS1, RTL5, SYT17, CALM2, COL21A1, TRHR, EIF4E2, BOK, TMEM64, HMGB4, PIGY, IFNLR1, PRDM9, SIGLEC15, CYSRT1, PEBP1, CRNN, BLOC1S6, PTPRU, RAX, HOMER3, SPATA16, FAM110B, CIMAP1C, RAB9A, CD1A, H2BW2, SH2D4A, MYO5C, GPR20, RRAGD, ZNF366, NEUROG3, XK, GARIN1B, JPT1, GGTLC1, CELA1, LPXN, TIMM8B, CEACAM20, BMP2K, ZCCHC13, MALSU1, TAS2R40, TIPARP, OR56A3, ACVR2A, HIKESHI, MC4R, SPARC, SDK1, DUSP12, ISM1, CD1B, CDH15, TRIM49, EXOSC4, GPR161, EMC9, OR51A2, MYO6
